Paper: PMC4668640
Gene lists read by software from the paper's tables and supplementary files (Rummagene). Names were converted to human gene symbols, whatever the organism studied; row order is not kept.

Column: 12863_2015_Article_299.nxml--Gene
Caption: for Heart and Aging Research in Genomic Epidemiology (CHARGE) and SpiroMeta studies [10]. Table **4**  Comparison of the current GWA results with the novel genome wide results from the largest GWAS of pre bronchodilator FEV1 and FEV1/FVC ratio in the CHARGE/SpiroMeta consortiumCoded Allele/Allele Frequency/Beta/P-valueMFAP2TGFB2TNS1HDAC4RARBMECOMFAM13AGSTCDNPNTHHIPFEV1SPATA9HTR4ADAM19AGERGPR126LOC153910ZKSCAN3NCR3ARMC2PTCH1CDC123C10orf1LRP1CCDC38THSD4MMP15CFDP1KCNE2
Genes (5): FEV GSTCD MECOM TNS1 NPNT
